Paper: PMC7612546
Gene lists read by software from the paper's tables and supplementary files (Rummagene). Names were converted to human gene symbols, whatever the organism studied; row order is not kept.

Column: EMS140566-supplement-Supplementary_tables_1_8.xlsx-supplementary_table_4-Unnamed_1
Caption: levels of the insulin receptor and AKT signaling cascade (extended data fig. 1e,f and **supplementary table 1**)
Genes (32): ABL1, ACVR1, AURKB, BCR, BMP2K, BTK, DDR1, DDR2, FER, FGFR1, FLT3, GRB2, INCENP, INPPL1, JAK2, LCK, MAP2K5, MAP3K3, MAP4K4, MAP4K5, PDGFRB, RASSF5, RET, SIK2, SLK, STK10, STK26, STK3, STK4, TGFBR1, TNIK, YES1
